Paper: PMC13556034
Source: Rummagene, which extracts columns of genes from supplementary tables. Genes are given as human symbols even where the study used another organism, and not in the table's order.

Column: v1.xml-Table_1-Regulatory_Dimension
Genes (8): RNF8 RNF216 CBLB COP1 RNF126 TRAF4 TRIM71 UHRF1

Column: v1.xml-Table_2-Category
Genes (6): NEDD4L TRIM21 XIAP SPOP TRAF4 HACE1
